Source: Rummagene, which extracts columns of genes from supplementary tables. Genes are given as human symbols even where the study used another organism, and not in the table's order.

Genes (22): CCR7, CCR8, CD2, CD3E, CD68, CD79A, CD8B, CSF1R, HLA-DRA, IL10, IL13, IL17A, IL21, IRF5, KIR2DL3, KIR3DL1, KIR3DL2, MS4A4A, STAT1, STAT6, STIM1, VSIG4
Column: MI2023-4926474.nxml--Description
Caption: with CEACAM8 (Figure 6(b)). The more detailed results from the database are shown in **Table 2**  Correlation analysis between SLCO4A1 and related genes and markers of immune cells in TIMERCD8+ T cellCD8BT cellCD3ECD2B cellCD79AMonocyteCSF1RTAMCD68IL10M1 macrophageIRF5COX2 (PTGS2)M2 macrophageVSIG4MS4A4ANeutrophilsCD11b (ITGAM)CCR7Natural killer cellKIR2DL3KIR3DL1KIR3DL2Dendritic cellHLA-DRABDCA-1 (CD1C)Th1STAT1TNF-α (TNF)Th2STAT6IL13TfhIL21Th17 cellIL17ATreg cellCCR8

Paper: PMC10137198
